Paper: PMC12454161
Source: Rummagene, which extracts columns of genes from supplementary tables. Genes are given as human symbols even where the study used another organism, and not in the table's order.

Column: pore-31-1612129.nxml-TABLE_2-Gene
Genes (8): BRCA2, CCND1, ERCC2, FGF19, GATA3, KMT2C, MEN1, TP53
